Source: Rummagene, which extracts columns of genes from supplementary tables. Genes are given as human symbols even where the study used another organism, and not in the table's order.

Genes (14): RPS23, RPS17, RPS5, RPS29, RPS25, RPS18, HTR1E, FAU, RPS21, RPS26, RPS19, RPS28, RPS15, PSMD1
Column: plants-11-02304.nxml--S_Haplotypes
Caption: sequence, 52 S haplotypes have been identified in radish, which were numbered as ‘NAU-S1’-‘NAU-S52’ (**Table 1**)  Summary of S haplotypes in radishS31S2S6S15S5S7 (S30)S13S16S1S14S9 (S27)S12S19S24S29S4S8S10S11S17S18S20S21S22S23S25S28

Genes (15): RPS26, FAU, RPS20, RPS15, RPS16, RPS17, RPS21, RPS24, RPS27, PSMD1, RPS29, HTR1E, RPS18, RPS23, RPS5
Column: plants-11-02304.nxml--S_Haplotypes_1

Genes (16): RPS15, RPS5, RPS13, RPS23, RPS21, RPS28, RPS18, PSMD1, RPS16, RPS19, RPS17, RPS25, RPS29, RPS20, RPS24, HTR1E
Column: plants-11-02304.nxml--S_Haplotypes_2

Paper: PMC9459979
